Gene lists read by software from the paper's tables and supplementary files (Rummagene). Names were converted to human gene symbols, whatever the organism studied; row order is not kept.

Genes (8): PECAM1 PTPRC PDPN LYVE1 CD34 TAGLN ICAM1 EMCN
Column: v1.xml-Table_2-Marker

Paper: PMC13696768
